Gene lists read by software from the paper's tables and supplementary files (Rummagene). Names were converted to human gene symbols, whatever the organism studied; row order is not kept.

Genes (1627): C1QB, CAPS, RHBG, HIPK3, SLC25A5, ASAH1, SORBS2, TMEM98, TANC1, BMPR2, MTDH, FAF1, PLCXD2, FERMT2, KMT2C, MYH10, RBM39, TACC1, CKMT2, H1-2, EHD2, UQCC5, FABP1, TCF12, ISCU, MGLL, NOVA1, RBPMS, ALDOB, COL6A2, CCND1, RAD51B, CNNM2, SLC2A9, CAPN2, PLCB1, GATAD2B, FRK, ISOC2, PDE4D, HSPA6, TMEM176B, BHMT2, DDX17, LSM4, DSG2, CRIM1, RRAD, PITPNC1, PVALB, TFAP2A, UBE2D2, AFMID, CLDN3, PLXNB1, CRIP2, MITF, DSCAML1, MPC1, TMA7, BNC2, DLG2, TIMP1, KNG1, ADGRF5, MT-ND4, LRRFIP1, HLA-B, H1-10, ACTN4, HOXD8, MGAM, BICC1, SH3GLB2, TFF3, CMTM4, LAMB1, ASAP2, RHOBTB3, MTR, IER3, KTN1, RPL18A, IMMP2L, RTN4, TBL1X, C16orf89, CDC42BPB, TLN2, TBC1D24, HUWE1, PRR35, NCOA3, SMURF1, ADGRG1, SLC22A23, PIK3C2G, WAC, BCL2, CA2, RBM6, GCHFR, WWOX, MFGE8, MT-ATP6, RAN, RPS3A, MRPL23, FRMD4B, GNAS, MAN1A1, GNG12, CRIP1, ESRRG, UBE2E2, HLA-DPA1, PPP1R14B, NAPSA, PAM, PRDM16, GPX3, SRPK2, TENM2, BCAR3, SERPINA5, TUBB, NLGN1, DENND1A, ATP5F1B, KCNIP4, NEBL, FBXO17, GRINA, TPSB2, HNMT, SCAF11, COL4A2, ATP6AP1, C19orf33, RIDA, TPM2, NR1H4, CABP1, RC3H1, PEPD, RPL18, LRRFIP2, OGDHL, SCMH1, GCGR, HSBP1, SHLD2, PAH, HLA-E, RNF122, CDK13, SLC4A4, SLC5A3, ACTA2, SLC6A13, PKD2, PRKAA2, NFKBIA, GYPC, CDH1, CLCNKA, C1R, GMPR, RPS14, COL18A1, SLC5A12, SBF2, TMEM51, UBE2S, JUN, ZMYND8, CLTC, NET1, CHD1, SPEN, UPP1, PCSK1N, ATP6V0D2, JADE1, PNKD, CAMKMT, BTG1, FRZB, CNN3, TMEM52B, NUP214, PDE1A, PIGQ, TSPAN7, BRAF, SMG1, VEGFA, IFITM3, FXYD4, GPX4, RBM33, CYSTM1, SEZ6L2, SULT1C2, PLCL1, NUDT4, NR6A1, SIM1, PPP2R2A, PHC2, BNIP3L, POLR2A, PMEPA1, DERL1, PRKCE, EMX1, HOXB6, PRODH, BAIAP2L1, EFNA5, MECOM, UQCRH, SPINK13, FAM110B, ABCC5, RAP1GAP, FBXL17, ITM2B, DIAPH1, YAP1, VAMP8, PTGER3, ARHGAP24, DPY19L2, FOXO3, MAST4, PGP, FOSB, ASS1, RORA, STMN1, PACRG, GATAD2A, S100A6, AEBP1, PRELID1, MAGI3, TGFBR3, DNPH1, CD46, TINAGL1, NR1D2, RPL10, CDH16, GGA2, CLNK, SOX6, LHX1, FAM13A, SLC26A7, EPB41L5, PKHD1, EFHD1, TSPAN1, PGK1, KISS1R, SPTLC2, KCTD12, GPATCH8, DDIT3, WDFY2, CMIP, CLEC16A, TJP1, NPTX2, CENPU, LAPTM5, FAT1, GPRC5B, TFCP2L1, JUP, PPFIBP1, MBP, PICALM, PRKCA, SLC28A1, TTC17, SAMD12, RDX, UBE2R2, AQP3, DST, TBC1D5, RNF150, SPCS1, MLLT6, ARFGEF1, PCSK6, MICU1, SH3BGRL3, APOM, NOS1AP, CUL3, METRN, KCNJ15, SIVA1, FOXP1, GABARAPL1, CLEC18A, CDHR5, TNS3, GSTK1, MPP7, ITM2C, BLVRA, SCNN1A, ATRX, EXOSC7, TMEM245, SLC4A9, DYRK1A, SLC16A9, MRPL17, P3H2, RPS5, GOT1, DEFB1, CMBL, COX5B, SLC29A4, AHCYL1, DUSP23, ASRGL1, PRDX5, PPIA, HPD, NUMB, HMGCS1, CCDC12, RNF186, MYO1B, NBL1, TLK1, EEIG1, DHTKD1, SMDT1, ATP1B1, NRXN3, ENO1, SLC5A10, BNIP3, LAPTM4B, GLDC, TNFSF10, CHP1, RPRD2, FAM151A, APOE, SOS2, FAM3B, PPP6R2, NHSL3, USP34, BGN, ADIRF, ATP6V1C2, KIF1B, REG1A, ICA1, XPR1, DMKN, PDZK1, SUCLG2, MYL9, BRD4, DIP2B, SLC20A1, ELF3, ARL4D, C12orf75, HINT1, HES1, CD2AP, QTRT1, ATOX1, ALPL, IRF2BP2, NR3C2, H1-0, TBL1XR1, CD9, ERC1, KLF5, GNG11, DLG1, CUBN, COL6A1, PTPRG, HLA-DRA, IDH2, ABLIM1, HACD3, PDK4, CAMK2N1, RAB25, CDK14, NFE2L2, ALDOC, JCHAIN, GSE1, PNISR, ACY3, EPB41L1, CPEB3, PTHLH, NRDC, RRBP1, LAPTM4A, ECHDC2, ACTG1, IGFBP6, DUT, TM4SF5, RPS2, DIP2C, SUGCT, CLMN, CTTNBP2, PDE8A, SHROOM3, PRKG1, MIDEAS, ECRG4, PLOD2, CAV1, GATA3, CCNL1, TOP1, PTEN, PDGFC, NOX4, NRCAM, CA9, PTPN13, GLTP, CDK2AP2, OGDH, PTK2, SLC22A12, MZT2B, TNFAIP6, NFAT5, CPVL, PPARG, AKAP12, GRHL2, THSD4, PCOLCE2, SUMF1, ST6GAL1, HNRNPC, LUC7L3, VPS13A, MCM3, RARRES2, NRIP1, PDZD2, CLIP1, MAP3K5, MRTFA, DSP, TRAPPC9, DIRAS2, SMARCC1, CGNL1, APOC1, RPLP1, MAP4K3, ASF1B, GPX1, ABHD3, GAPDH, COL4A1, JAK1, HMGN2, ATP5IF1, CLASP1, TAOK3, COX7B, HOXD10, STRN3, CLDN4, COL23A1, KL, TRPM7, DUSP15, FXYD1, AOPEP, APBB2, LUZP2, MAPKAP1, EPB41, ZNRF3, TM4SF18, LARP4B, FHIP1A, ARHGDIB, RPS19, ANXA11, AAK1, TNFSF9, ARG2, PUM2, KIFC3, MSMO1, RALBP1, SOCS3, EFNA1, GNAQ, PHGDH, IGF2BP2, COMMD4, RPS25, GLG1, SLIT2, ID2, SAMD4A, GSTO1, GBA3, WFDC2, HMGCR, SGMS1, CD55, SLC19A2, USP2, DCXR, NUPR2, A2M, TMEM37, CAPG, GLS, SPTBN2, ELF1, LGALS1, TPM1, SHANK2, DDX5, GIGYF2, DNMBP, GPRC5A, RHCG, LGI4, SOD2, NCOA7, FOXO1, CCL2, TUBA1B, COXFA4, MAML3, MRC2, SLC20A2, PAQR5, PPP2R3A, GPHN, HSPA5, RPL12, HLA-DRB5, TPCN1, ARB2A, TMSB10, PNCK, COX7A1, TMEM171, SLC22A2, COG5, NDUFB9, FGD4, DTYMK, GNA11, CALD1, GLIS3, CD81, EFCAB14, KANSL1, LSM5, FLNB, GOLM2, GADD45A, ATP6V0A1, MCAM, RBM8A, ITCH, DNAAF9, AKR1C1, FNBP1L, VCL, MTHFS, GNLY, PTBP3, FNDC3B, TMEM213, NOL3, SIK2, CES2, CENPK, LHFPL6, RNF213, RHOB, BBOX1, SELENBP1, IDI1, RASSF8, ZFAND5, SPAG9, VASN, MLLT10, LOC107983987, GAL3ST1, LIMA1, FARP1, UGT2B7, SLC7A8, SMIM3, CLDN2, CLTRN, COX7A2, ATF7IP2, MT-CO3, ID3, FHL1, LGALS2, RPL8, HP1BP3, KCNJ1, SPP1, PBX1, AUTS2, TUBA1C, OSBPL10, ENPEP, SLC15A4, PXMP2, TSC22D3, SRSF4, LPIN2, AK3, AGPAT3, MSI2, ZHX3, CENPX, PIP5K1A, PDZK1IP1, GAS6, CPEB4, FNDC3A, SLC4A1, ACAT1, ANGPT1, CASZ1, GPAT3, MYO6, RNF212, PLCG2, RGCC, FAM24B, AMN, SRGN, DACH1, TRIB1, NFIA, DOK5, MARCKSL1, CTDSPL, RANBP1, GAB1, CDK1, NCOA2, ATP6V1A, MRPS25, UBE2G1, AFF4, NFIL3, TGM2, BTBD7, SQLE, TIMM8B, ZMYM2, FDFT1, NPLOC4, RPS15A, AMFR, QKI, SLC6A18, ACSL3, SASH1, NR4A1, HELZ, SLC17A3, ERBIN, BACE2, SERPINF2, MCM7, CCND3, USP9X, CCL5, TCF19, NNMT, SERPINA1, MPRIP, RREB1, MT-CO2, COX5A, RPA3, ALPK2, TSC22D4, LRMDA, SLC60A1, DYNLT1, IGFBP3, MDK, IGFBP4, PAX8, LGMN, FXYD2, CAMK2D, AKAP9, SMPDL3A, ARIH1, ACYP1, ACAA2, TCN2, METRNL, AHNAK, SLC47A1, MBNL2, ENOSF1, PDE7A, TUBA1A, PLEKHA6, PLAC9, PDLIM5, SSH2, MT-ND2, DENND4C, C11orf96, SCIN, RNF10, CBFA2T2, ARL15, COX6B1, IER2, KIAA1191, FHIT, ERBB4, AGT, TGFBI, CXCL1, GRIP1, ATP5F1A, CTSD, CENPM, IRS2, TP53I3, PGCKA1, GINS2, NAALADL2, MAPK8, NDUFB1, RPS3, FGF9, GLUL, SYNE1, TYMS, BMPR1B, SLC44A2, TRPM3, C3, SMIM5, ITPR1, PARD3B, TAPBP, SORL1, IFITM1, FEN1, ABCC4, UBE2K, ARLN, MBD5, ZFHX3, PPP2R5A, RNPC3, GADD45B, MAP7, PLEKHA7, DHFR, KITLG, RBBP8, UBE2T, TFDP2, CREBBP, ADAM18, TSC22D1, LRCH1, VAV3, CD82, MYO10, E2F1, ICAM1, MT-CYB, TRABD2B, ARHGAP18, EPCAM, TPM4, TNFRSF14, RPL13, TYROBP, RPS27, ANXA4, CPM, ATP5PD, NDRG1, ITGAV, GLYAT, HLA-DPB1, HIP1, AK4, CREB5, THSD7A, PAN3, DUSP9, TWSG1, HIF1A, CKS2, IL6ST, HS6ST1, PNP, RPL36A, CLDN7, COX8A, SNTB1, PCYOX1, ITGB8, ARID5B, FBLN7, MIF, ATXN2, VGLL4, ABL1, SERTAD1, ISG20, APLN, KLF10, PGRMC1, DYNC1H1, FHOD3, FNIP2, GPER1, BEX1, HILPDA, SLC22A8, TPRKB, POGZ, KHK, PKP4, CA12, COBLL1, MT-ND1, SLC7A7, SYNE2, ARHGAP5, RBM47, SLC8A1, MAP4, CKB, ARID4B, HLA-C, TENT2, ZBTB20, MON2, ELOVL7, SAC3D1, ANKRD11, C1S, RERE, TXNIP, CCDC198, DNAJB9, ERBB2, BCAM, MICAL3, PUM1, HMGB1, PDGFRB, PLEKHA5, SNRNP70, ADD3, ZFAND3, INPP5J, ZSWIM6, MME, MAL, RNF19A, NICOL1, ARID2, DDR1, FSTL1, MYO1D, TMT1A, AIF1L, SLTM, FRMD3, FXYD5, SLC43A2, WDFY3, TXN, BPTF, MSRA, FOS, ANKRD9, SLC25A4, ERLN, NUDT1, GAREM1, GADD45G, LGALS3, HSPE1, MUC1, MPPED2, NFE2L1, SLC3A1, UQCRC1, MED13, FRAS1, ASH1L, ZDHHC3, PRSS23, SLC16A1, RAB3IP, KANK1, C1orf54, REXO2, CKLF, SNX3, LAMP1, RALGPS2, PRUNE2, MT-CO1, RBKS, GSTP1, CHPF, GJA4, SGK2, CDC42BPA, PAFAH1B1, AKR7A2, PPP1R21, ANKRD17, PLS3, AFDN, HSF1, ITPR2, PRRC2C, DYNC2I1, HMGCS2, SLC22A5, DPYS, TMEM176A, PHLDA1, CACNB4, GPBP1, TMEM106C, SPAG4, NDUFA3, WWC1, RPL5, SH3RF1, FYN, FAM171A1, TEAD1, TBC1D9, C1QC, CELF1, KRT7, OGA, SVIL, KIF13B, BIRC6, NAT8, KDM2A, VCAM1, SLC16A12, LDLRAD4, KRT8, ZFP36, MT1E, CYP2J2, ACAA1, OSBPL8, PROSER2, EXOC6B, ABLIM3, ASAP1, HSPH1, NELL1, TBC1D8, RALGPS1, ABCA5, HPCAL1, PTTG1IP, PRPS2, AGRN, STAG1, TK1, SKAP1, PDLIM1, TMEM178A, GSTM3, CCSER1, NUDT8, MOB1B, CAV2, KIF12, PRDM2, TRPS1, NUAK2, FABP7, STX18, HRH2, MCM5, TMEM101, DMXL1, ERMP1, TMC4, AHCYL2, CALB1, MZT2A, MYOCOS, KLHL3, PCCA, CLASP2, BBLN, ATP6AP2, CNDP2, ARHGEF28, MT-ND5, RABGAP1L, EGFR, G0S2, CST3, ITGA2, CBR1, SLC17A1, SCNN1G, PTPRD, PGAM1, MACC1, ADGRF1, SCNN1B, CLCN5, RASD1, MAOA, STK3, DNASE1, CSRP2, UQCRB, ADAMTS16, UST, CEBPD, HSF4, PSD3, MYL12B, LPP, CCS, USP53, SLC37A4, INSR, PXK, FKBP5, EPHX1, HLA-DQA1, COX6C, SEC31A, TPI1, IGF2R, CCN1, CYS1, GCNT2, KLF2, ID1, CAB39, ACSL4, LRP2, RPL15, CXCL2, FGF13, MBNL1, FTCD, RPL36, SIK3, TIMP3, MUC20, DDIT4, AFF3, THEM4, SOD1, KIAA0232, CLCNKB, CYRIB, IMPA2, MARK3, IGFBP7, ZHX2, MICOS10, HSD11B2, VPS13B, SMG6, CTSF, SPPL3, EMP3, SIPA1L3, ZBTB16, EIF4G3, NCOR1, FAM107A, JMJD1C, UBR5, FOLR3, EYA3, MAGI2, STAT3, RGS5, RB1CC1, MT-ND3, EGR1, MAML2, MAFF, ARID1B, ACSL1, TAGLN, LIFR, NDUFS8, CISH, KAT6A, ACSM2B, PARD3, PTPRJ, AGAP1, TMED5, MRPL41, PRLR, SCGN, CACNB2, FBXO11, SLC45A4, ALDH6A1, TNRC6B, MRPL33, PAX2, PRRC2B, PGF, CHD9, MTSS1, ARHGEF12, GPC6, LUC7L, ADSS1, ELL2, MT1G, DDAH1, TRIM44, ALDH4A1, LNX1, CXCL12, ATP6V0A4, MEF2A, TMEM61, TRIM2, DNAJB4, MED13L, GGT1, TMEM72, DPEP1, SREBF2, HLA-A, MYH9, FOXI1, THRB, PLN, ZMIZ1, GOLGB1, KIAA1671, ANKIB1, TMEM117, RPS20, KRT18, NIPBL, CARHSP1, WNK1, LRP1B, ERRFI1, BAG3, MVP, LGR4, MIOX, SGK1, PAWR, ZCCHC7, SNRPB, RGL3, MYO1E, SUSD1, S100A2, PSAP, PPARGC1A, NHS, EPOR, CDKAL1, PTPRM, ANPEP, SLC6A3, CD70, TEX14, USP24, NDUFB11, SPARCL1, RPL28, MAGI1, TRIO, PLEKHB2, PTTG1, BRD2, RAB11FIP1, ANKRD28, THRAP3, EXT1, NKG7, TMEM91, ABTB2, SRP9, CP, DIAPH2, AFF1, KLF6, EMX2, GATM, SENP6, FBXO21, DIXDC1, CXCR4, TRIM8, PRKD1, NAMPT, GOLGA4, BICDL1, PTH1R, ST14, PLAAT4, APP, IL18, UNC13C, GRB7, ATP5MK, HCFC1R1, MCCD1, NFIC, DEPP1, MACROD2, NME4, TCF7L2, BIRC3, BCAS3, ADK, RPL11, HECTD1, SOX4, OVOL1, DMRT2, CYP27A1, BARX2, SELENOM, GSTA1, COXFA4L2, CBLB, GRB14, DPM3, STT3B, ATP6V1G3, PIGR, SERPING1, DNM2, ARHGAP26, ARHGAP6, TRAK1, PRSS22, IGFBP5, PSME4, HIPK2, OSBPL3, PACSIN2, ARHGEF3, DOC2A, MINDY2, HAAO, OPHN1, LY6E, TSPAN12, PCNA, B4GALNT3, ITSN2, AQP2, ATP5MC1, S100A4, CLU, CADPS2, MT1F, ERP27, TBX2, PLAAT3, HIGD1A, PBLD, CTSH, CUX1, RERG, PCLAF, CDKN1A, MPC2, AKR1C3, SETD5, GDF15, SDK1, TBC1D1, ALAS1, ATF3, IL6R, BST2, TM9SF3, SNX29, XPO1, MT3, TNIP1, GRAMD2B, TUBG1, SLC6A8, PPARA, YIF1A, RNF5, PRKN, SLC25A29, MLF1, H2AZ1, BHLHE40, NFIB, SMYD3, ZFR, ECH1, ADIPOR2, PPDPFL, CELF2, AKAP13, SPINK1, ADAMTSL1, PTPN1, LDLR, SCPEP1, SIPA1L1, LARGE1, KIAA1217, HLA-DRB1, ITGA6, AKR1B1, PRODH2, PFKP, ATP1A1, OSBPL9, CARMIL1, PTPN14, NPEPPS, MACF1, TMPRSS2, PCNX1, OXR1, SPTAN1, LRBA, LLGL2, RETREG1, S100A1, GBF1, FMNL2, WWC2, SLC16A7, SRRM2, AP2A2, SLC25A33, ZNF44, WSB1, ITSN1, HSP90AA1, SOD3, SH3BP4, BLNK, SPARC, GSTA2, WDR72, KANSL1L, CDA, SLMAP, CD74, AOC1, ATXN1, SLC25A25, HAO2, OOEP, SNX9, CLDN10, EZR, PDE10A, PHACTR4, CCNY, INSIG1, SETD2, EIF4H, IFITM2, CRYZ, ARSD, ADD1, HOXD9, ZNF638, IRF2BPL, PATJ, CPT1A, MT1H, ATP5MJ, ANK3, DHRS7, RAPGEF2, TMEM54, IVNS1ABP, BTBD9, KAZN, HSPA1B, HPRT1, ARRDC2, CTNNA1, MIDN, STK39, ATP6V0B, ENPP3, CD24, NOTCH3, BTG2, CDT1, NCOA1, GSN, EPB41L3, ATP6V1H, CHD2, RAB11FIP3, NF1, HEPACAM2, TNS1, CLIC4, LARP4, PLIN2, WNK4, TOX3, TSTD1, NDRG2, STAU1, BAZ2B, VIM, SETBP1, TNFSF12, RACGAP1, B4GALT5, ATP5ME, ANGPTL4, TMEM116, COA3, TAGLN2, ZNF395, CLDN8, GALNT17, NNT, FABP6, TMSB4X, HMGN3, FBXO34, CYP3A5, SCN2A, MAL2, SMIM24, DAG1, HHLA2, TUBB4B, KDM6A, ATP5F1E, PHLDA3, REV3L, SELENOP, IFI27L2, SLC25A39, MIA2, NEDD4L, MAPK10, HIP1R, APLP2, KRT19, TRIP12, ACAP2, TBC1D14, TBC1D4, BBX, ZNF503, EDN2, PRKAG2, HLA-DQB1, CNKSR3, MYC, CD52, GGH, ATF6, LGALS4, SSR4, CYB5A, LITAF, MT1A, NCEH1, GPI, NR0B2, RHPN2, UBE2H, DCDC2, RUFY3, TOP6BL, SLC2A2, RPLP0, CRYAB, PLP2, BCR, RPL27A, KLK1, NT5C2, PAQR4, LARP1, SNRPG, PDHB, GAMT, PIAS1, FBXL5, NDUFC1, TNRC6A, AQP1, PDE1C, PTH2R, HMOX1, RBP4, LIMS1, LATS2, ACSM2A, CHCHD10, HSPB8, SARAF, ANXA1, SPTBN1, ZNF292, PTPMT1, EVI5, TPSAB1, MT2A, MTUS1, MYO9A, RPS8, MGP, DEPTOR, LIPH, FREM1, IL32, EHBP1, IGF1R, EBP, TACSTD2, LIMCH1, CYFIP2, TNRC18, COX6A1, ZWINT, PIK3C2A, DOCK1, PLXDC2, RNF152, THY1, PACS1, CEBPB, EXOC4, OXCT1, RPS26, TNFRSF12A, NEDD9, MYADM, MCU, TTC28, PKM, PNRC1, MKLN1, PFN2, ANO10, ATP6V1B1, KCNJ16, GATA2, GRIA4, PLLP, SPIDR, SLC12A3, MLXIPL, CDR2, KCNQ1, MXRA7, C1QL1, DAB1, ARRDC3, ATP6V1F, PDS5A, ALDOA, RCAN2, PPP6R3, CCL15, ALDH1L1
Column: jitc-13-1-s004.xlsx-RCC-symbol

Genes (1062): TMSB10, ABCA1, ZFHX3, BIN2, SBF2, RAB11FIP1, GPAT3, SIK2, PAPOLG, PKN1, ALPK3, ATP9B, HLA-DQB1, GAB2, SKIL, HERC1, PPP4R3A, HLA-DRB5, ABR, SH2B3, HSPD1, SEMA4A, CPEB3, LDHA, MAN1A1, PSME2, PHACTR1, TOP1, MT1X, CAPNS1, GPX1, NNMT, FHIT, CD1C, SIK3, HLA-DQA2, ASAP1, ETS1, HSPA8, F13A1, GRK2, SRGAP1, PADI2, MEF2A, ELF2, CXCL14, WSB1, TEX14, NAP1L1, STARD13, WDFY3, P2RX7, TICAM1, NF1, MACROH2A1, INTS6, OCIAD2, C1QC, LGALS3, RPS18, LCP1, GRN, SPIDR, AP2A1, RALGAPA1, SLC49A4, METRNL, PSMB9, ARHGAP18, CD2, HSPH1, CRYAB, CD83, DUSP16, CD69, CNOT6L, ZFAND3, HIVEP2, SH3PXD2B, RDX, SOAT1, PSAP, RPS3A, RHOQ, FCER1A, ZMYM2, BRAF, TMEM205, ABCG1, SOX4, DNAJB6, PRELID1, COL18A1, TREM1, ATG7, ZFAND5, CTSC, IFITM1, MAF, MED13L, ARL15, FTL, GK, RPL4, RPL36, RPS27A, FCHSD2, SESTD1, GRB2, TBXAS1, MAT2A, TRAF3, GPBP1L1, NLRP3, GMFG, MCTP1, FABP5, YME1L1, ISG15, VSIR, APP, KIF1B, SLC43A2, PTEN, IL32, MBOAT7, CEMIP2, WDFY4, SNX29, CCDC88C, LGMN, FNDC3B, SLA, SUB1, SPP1, UBE2E2, RPS15A, ESYT2, CREB5, DOK2, PHLDA1, RBM47, MGAT5, TMPO, RNF144B, STAB1, RERE, ICAM3, LCORL, GLUL, PICALM, RPS9, C9orf72, TNFAIP3, CAMK2D, BRI3, USP37, JUN, RUNX1, NFKB1, ADAM28, NFE2L2, NUDT16, CSF2RA, AFF4, PPP1R10, MGP, SEPTIN9, PTPN1, CD63, RUNX3, TUBA4A, SDS, MANBA, CMIP, ACTB, PPA1, TCF7L2, NFKBID, P2RX1, CFP, RAP1GAP2, RPL6, BTF3, MAP4K4, NPC2, FLNA, USP9X, RRP12, RAPH1, BCL2A1, TESC, DTNA, CCNH, BICDL1, ACP5, PRKAG2, RAP1B, NFKBIZ, CYRIA, PIAS1, RPL10A, SERPINA1, STAT6, TACC1, SLC45A4, DIP2B, TCF12, OAS1, CLEC12A, GNAQ, FTH1, UBAC2, DNMBP, S100A4, GNG7, AKR1B1, WAC, S100A9, RPL34, CST7, ST6GALNAC3, ACSL1, PDK4, LRRFIP1, QKI, MYO5A, MAP4K3, APOC1, RUBCNL, LILRA5, ERC1, RGS5, SELENOW, PTPRE, MERTK, CD68, ADAP2, HIP1, UBE2J1, SFMBT2, RYBP, ATP1B3, SEC61G, TPI1, SEL1L3, NFAT5, CD3G, SMCHD1, EPB41L3, AXL, DSTN, RPL22, LDLRAD4, BATF, COL4A2, PPP1R14B, SAMD4A, ABL2, DUSP2, WWOX, GPR157, ZBTB46, SIPA1L3, TSC22D2, BTAF1, NSMCE2, EGR1, IKZF3, CYP2S1, PSTPIP2, C1orf162, SH3BP5, RPS15, CCL3, APOE, HECTD1, GZMH, FAM107B, PACSIN2, STAG1, FYN, MTSS1, NAAA, CDKAL1, TMC6, ARID1B, TRIO, SWAP70, SERINC5, ANKRD13D, COTL1, ATF6, KCNAB2, FNBP1, DAGLB, ZDHHC20, AGAP3, TRPS1, SLCO3A1, NDRG1, MYADM, UGCG, IFITM2, ARHGAP26, MZT2A, SH3BGRL3, HLA-DQA1, RNF122, KLRB1, DENND4C, DIAPH1, SPIB, FOLR2, DOCK4, STK10, FGD4, STK17A, AGTPBP1, AKAP9, JCHAIN, LIPA, IL6ST, NEDD4L, ELOB, TBL1XR1, VDR, NUPR1, TNS3, MYCBP2, NHSL1, C19orf38, RNF213, ZNF141, NCOR2, CORO1A, TREM2, DENND10, RARRES2, CSTA, CKLF, DEDD2, MYL9, TCF4, CALD1, MBD2, PRKCH, JDP2, CCL3L3, KDM4B, RIOK3, KLF3, MS4A4E, NAMPT, ANKRD11, ADK, UBE2R2, FMN1, ARHGAP15, CLIP4, LY86, KIF13B, IER3, LST1, SPG11, HES4, NGLY1, SUMF1, RPS5, NT5C2, DOP1B, SLC25A37, RPL27A, TSC22D1, CD74, PRMT9, HNRNPU, RPL19, CYB5A, NKG7, CSTB, UPP1, ZEB2, S100A6, RPS27, GAB1, GNA13, ZHX2, RPL37, CDC42SE2, RPL35, LRMDA, PLXDC2, RPS19, IGFBP4, HLA-DMB, PBX4, GNAI2, PAN3, SOCS3, RIPK2, S100A8, SRGAP2B, PPIA, ARIH1, GRAMD1B, SVIL, NR4A2, SLC40A1, TXNDC11, TMEM131L, CST3, CSGALNACT1, CHD2, ITGB1, SPATS2L, ZC3HAV1, TBC1D22A, ICAM1, PARVB, C1QB, GFOD1, CTSD, RPL28, YTHDF3, CCDC88A, SEC14L1, B4GALT5, TNFAIP2, RASA1, TFRC, GAPDH, RPL9, CTSS, MKLN1, CTSW, CHST15, UBA52, S100A11, RPL26, UVRAG, RGCC, ADAM17, BANP, RPL35A, CRADD, GNG2, C1orf54, DAPK1, FRMD4A, PHF20, EEPD1, PIK3R5, AGFG1, RPSA, PDLIM1, KMT2C, FCN1, DENND5A, TET2, GNG11, FBXO11, GNLY, PHC2, CCL4L2, SPARC, MXD1, VASP, ETF1, LHFPL2, TET3, PACS1, JARID2, IL1R2, TNRC18, CTTNBP2NL, IQSEC1, P4HA1, RASGEF1B, CNN2, APAF1, RBPJ, BMP2K, THADA, FCGR3A, ZDHHC14, VEGFA, SDCCAG8, EML4, HLA-DRB1, LYN, PDE4DIP, KLF6, TAGLN, UBASH3B, CPEB4, ROCK1, DRAP1, HCK, NUFIP2, ZNF331, PFN1, IGFBP7, ATXN1, MBNL1, CYTH1, MAPKAPK3, SLC25A25, VPS13B, PEAK1, COXFA4L2, SPI1, KCNMA1, SLC1A3, NIPBL, GNS, ATP13A3, CD151, LEPROTL1, PELI1, WDR45B, EIF2AK3, B2M, AOAH, EXT1, DOCK5, MRC1, ALG13, LRCH1, PTPRJ, PALD1, VAMP8, MAP3K2, LPP, CD163, RPL36A, ARL4A, EEF1B2, GOLGA4, USP53, H3-3A, DMXL2, ERGIC1, SSBP2, IRAK2, CHST11, ST6GAL1, CLEC10A, RPS23, ZBTB7A, PPM1L, HK3, CBLB, SETX, TAGLN2, UNC119, RORA, ATP6V0A1, FOXN3, DENND4A, NCOA2, GPNMB, BIRC6, LYST, PTPN22, ITM2A, TANC2, CD24, GPX3, TRPM2, RARA, MS4A4A, UBAP1, GPBP1, DST, ACTN4, SRSF5, SKAP1, PIK3R1, LIMS1, MTPN, REV3L, HIF1A, ALCAM, CCL5, TNFRSF21, MX2, BAZ1A, CAB39, DENND1A, BGN, ITGAX, HSBP1, SNX3, HLA-DRA, CD81, ARL8B, PLD3, FOXK2, UBR5, MARCKSL1, AHNAK, GPCPD1, OLR1, PHACTR4, RASSF3, CLASP2, ZFAND6, PLEKHG2, TLR2, PITPNA, TIPARP, SH3BP2, ZSWIM6, RPS4Y1, RIC1, CD7, AP2A2, RPS21, FCGR2A, RNF19A, SLC7A7, LTB, CD247, OGDH, MYO1G, CFD, RAPGEF1, TKT, NOPCHAP1, SPTLC2, IQGAP2, FRYL, PPP1R16B, RPS24, ZBTB16, LILRB3, CSK, SELENOM, IL7R, SLC11A2, ANKRD17, WARS1, SRGAP2, TUBA1A, TTC3, MYO1E, CHKA, NFIC, SPAG9, RPL21, CEBPB, LGALS2, VMP1, HMOX1, LITAF, MS4A6A, UST, DOCK2, ZBTB20, TTYH3, AFF1, CMSS1, RILPL2, TBC1D5, KLHL6, RAB7A, SLC9A9, CHD1, IL2RG, RRAS, CD9, LCK, NCOA3, RAD51B, SLC11A1, PSME4, RPL23A, BCAS3, RPL32, CCM2, FXYD2, SH3TC1, IMMP2L, NR4A1, NAPA, SRSF7, PIK3C2A, MAML3, PECAM1, RPS14, CRIP1, PLPP1, GRK3, PDZK1IP1, RPLP2, CDKN1C, CTSL, ELMO1, GNB2, LAMTOR4, SRPK2, FCHO2, BAZ2B, RCOR1, DIAPH2, FAM13A, ARHGAP10, FARP2, RPS11, C5AR1, HSP90AA1, TBC1D9, C11orf96, PAPSS2, RANBP2, TCIRG1, CAMK4, BCAT1, PABPC4, OSBPL3, INPP5D, SLC7A5, RPL37A, PYCARD, ADIRF, EVL, FRMD4B, GBP2, CARD11, CD52, ATP1A1, RREB1, PTPN6, GALNT2, NOCT, PTPRC, PTP4A2, MEF2C, COP1, IFITM3, NRP2, GSTA1, BIRC3, BEX3, KIAA0513, CLU, CPPED1, RHOC, RLF, DYNC1H1, PRKN, KRT8, CD14, CNIH4, FAM110A, CEP170, USP4, GLS, RIN2, LYZ, EXOC4, S100A10, RBM6, PDE4B, HSPE1, MT1E, PSEN1, H4C3, SPOCK2, EMP3, CLIC4, CERS6, STAT4, STAT3, HIPK3, CD48, USP15, NEDD9, GPX4, LARP4, ETS2, FGD3, ITPR1, GZMA, ERICH1, PCNX4, DAB2, IRAK3, ARAP1, MYO9B, PDE3B, TSPO, MAGT1, G0S2, ITGAL, CD96, LRRC25, RAB1A, RPS12, BID, AFF3, USP34, COXFA4L3, IFNGR2, HLA-DPB1, CUX1, RBPMS, SUSD6, STK38, GNA12, HCFC1R1, ICAM2, ID3, RAC2, ADGRE5, LDHB, GSTP1, DNAAF9, RPS16, NRP1, MOB1B, ITSN2, C1QA, ATP2B1, HLA-DPA1, FNIP2, STK17B, KLF7, ADAM8, DOCK11, PRAM1, ABHD5, TOB1, RNF149, SELENOP, RPS3, BATF3, RHBDF2, ANKS1A, MAP2K1, HNRNPC, TTYH2, RAB10, SEMA4D, PRKCE, DENND3, GAS7, EPB41L2, DYRK1A, DOCK10, PRDX1, HLA-DMA, ETV6, SLCO2B1, SIPA1L1, SMAD3, CTNNB1, FABP7, SESN1, TXN, SECTM1, ANXA4, DOCK8, AIF1, PARP8, RPS6, RAB31, FMNL2, ELL2, FOXO3, TSPAN14, ADAM10, FGL2, NFIA, RIPOR2, MYO1F, DUSP5, PLCL1, LCP2, JMJD1C, SAMSN1, PTPRG, MACF1, MRTFA, SLC4A7, TIMP3, CSGALNACT2, RPS29, TRAK1, SNN, BCL2, RPS7, SELPLG, PFKFB3, FKBP5, AREG, BNC2, POU2F2, SPN, AKAP13, SYNE2, ACER3, ADD3, RABGAP1L, IFI27, TNFRSF1B, INSR, CAMK1D, ARHGEF3, SNX9, SLC16A10, DISC1, CARD16, MAML2, MIS18BP1, CXCL2, NCF2, RNASE1, RPL39, FNDC3A, CDH23, CPM, DNM2, RIN3, EMILIN2, CHSY1, ADGRE2, NR4A3, CCSER1, MB21D2, ARHGAP21, TAMALIN, PDGFC, NICOL1, TBC1D14, BTG1, SEPTIN6, ATP2A2, CRIP2, ITPR2, SLC8A1, SLC22A23, KYNU, FGR, ZNF644, CD55, ATP6V1F, MAP3K8, SMARCA2, TAOK3, LGALS1, PDE8A, EEIG2, IFRD1, LSP1, PTK2B, SH2D3C, CYTIP, ABCC1, UTRN, XYLT1, RASAL2, TYROBP, AUTS2, TUT7, TRA2B, FILIP1L, DPYD, LY6E, CD3E, PRKCB, ZNF703, B4GALT1, OSBPL8, FMNL1, TPK1, SNX8, ITK, USP36, CRYBG1, LILRB2, RPS8, ZFAND2A, TANK, MARCHF3, LIMD1, REL, ELF1, CD3D, CDC14A, SRGAP2C, RPL11, GTF2IRD1, ISG20, PIK3AP1, GZMK, BCL2L11, MITF, CAPG, STXBP2, ACOT9, RPL18A, RAB20, MSN, CELF2, EHBP1L1, SULF2, LIMD2, ABHD3, XPO6, MIF, BTBD9, MT2A, SLC17A5, CIITA, ARHGAP24, PET100, KIF16B, SCARB1, RPL31, SSH2, WAS, DUSP4, C5AR2, TIMP1, TBC1D8, RPL5, MAN2A1, HDAC9, EPAS1, ASH1L, ATP2C1, FPR1, C12orf57, ITSN1, RPS13, P2RY8, RASGRP2, ST3GAL1, PILRA, MAFB, MSR1, PPARD, TSC22D3, VAMP5, FCER1G, PAG1, MCF2L2, PHLPP1, VPS53, PDE4A, ACSL3, SOD1, SMAP2, SLC44A2, ZMIZ1, ASXL1, RPL29, HOOK2, ITGB2, TMCC1
Column: jitc-13-1-s004.xlsx-Myeloid-gene_id

Genes (1065): RPS11, FNDC3B, MT-ND1, ZFAND6, WWOX, TOP1, MT-ND4, KLF6, FNDC3A, GAB1, ZFAND5, RIPK2, ST3GAL1, TSC22D3, WAC, IL32, BRAF, DOCK2, TKT, LCP1, TMSB10, PHC2, LARP4, AFF1, ERC1, ZNF141, ADAP2, RIC1, SEMA4D, ETS1, TSC22D1, EMILIN2, BGN, MAP3K2, STK38, PACSIN2, SKIL, MRC1, SLC4A7, RPS27A, NUPR1, SUB1, KIF13B, IL6ST, CRYBG1, ST6GAL1, PRKCH, FCER1A, REV3L, SLC7A5, ADAM17, CST3, ADAM10, HCK, MAML3, RPL35A, PPIA, DOCK10, VASP, FRYL, AOAH, PTK2B, BTBD9, FKBP5, ZC3HAV1, ZMYM2, HLA-DQA2, RREB1, PRDX1, S100A9, GAB2, BCL2L11, FYN, ATP2A2, ELF2, TNFAIP3, FCHO2, TNFAIP2, BATF, RPS3, JCHAIN, RARRES2, MYO5A, ARHGAP21, COXFA4L2, ETS2, IGFBP4, FABP7, RNF19A, TRIO, STK17B, ZFAND2A, RPL35, GNG11, PRKCB, SETX, TRA2B, FARP2, HK3, APOE, SEL1L3, C1QA, HNRNPU, CD3D, CDC42SE2, EGR1, P2RX7, CLU, CEP170, RPL9, SPAG9, CD1C, FCGR3A, ZDHHC14, EMP3, SVIL, ABCA1, RPL22, CYRIA, TAOK3, UBE2E2, UBAC2, TESC, DYNC1H1, MBOAT7, RPS23, MED13L, SELENOM, HLA-DPA1, MSN, BIRC3, S100A10, NUFIP2, PPA1, RPL4, MYO1E, MT-ND3, AIF1, ADGRE5, IFI27, SLC11A2, TCIRG1, KCNAB2, GNS, ANKRD17, PRMT9, PDE8A, CTSS, ADGRE2, CPPED1, SLC11A1, NIPBL, RPS12, TICAM1, ACTB, CLASP2, AGFG1, LIMD2, QKI, FGD4, AKAP9, AREG, CD3E, GAS7, SLC8A1, DOCK11, FTL, RPL36, ADIRF, CTSC, TFRC, BCL2A1, CD14, FCER1G, FTH1, AGTPBP1, CTSW, CD247, CALD1, MYO1G, NEDD4L, MT1X, MAF, SWAP70, WARS1, CSTB, SPARC, NFIC, RPL19, CXCL14, GPX1, ABCC1, TXN, RPLP2, KLF3, NAP1L1, NSMCE2, MS4A4A, ASH1L, SEC61G, SH3BGRL3, UBAP1, DNAJB6, NPC2, TPK1, SRSF7, FCN1, NAMPT, CDKAL1, CD163, PPP1R14B, DOK2, RPL32, SOCS3, NOPCHAP1, PSME2, KIF1B, ACOT9, CNOT6L, SEC14L1, PFN1, RPL29, PRAM1, RPS6, LDLRAD4, TMC6, PLCL1, NKG7, STK17A, SEMA4A, CD7, BICDL1, TBC1D14, PITPNA, TNFRSF1B, NUDT16, ETV6, KRT8, GRAMD1B, LYST, GNA13, ZNF331, PCNX4, AFF4, BANP, ABHD5, SECTM1, USP36, HLA-DRB1, LIMS1, ARAP1, TXNDC11, DISC1, RPS4Y1, SRSF5, USP4, OSBPL3, TET3, ARHGAP15, MT-CO1, SDS, MAGT1, RPS29, NCOA3, RNF122, LY6E, PSEN1, CD24, MCTP1, XPO6, C9orf72, APOC1, RPL21, DTNA, SIPA1L3, CIITA, PHLDA1, EHBP1L1, GPX4, DST, ATP9B, STAG1, NCOA2, ACTN4, WDR45B, RPL10A, MAML2, BID, NAPA, ICAM2, CHST11, CCL4L2, CAB39, TTYH2, PIAS1, RASSF3, CTTNBP2NL, GAPDH, USP37, CMIP, GRK2, MIF, RDX, DAB2, ROCK1, CRIP2, PPM1L, RAP1B, UBE2J1, COXFA4L3, RPS13, ZFHX3, GBP2, MB21D2, PICALM, LSP1, ANKRD13D, RARA, FLNA, SSBP2, CSTA, SOD1, FCHSD2, GRK3, DENND10, SLC43A2, SCARB1, CPEB4, ALG13, ABCG1, SPATS2L, CRYAB, S100A4, UBR5, BAZ2B, FOLR2, FABP5, BEX3, RPL5, PIK3AP1, ADK, TSPAN14, PRKAG2, TNS3, NFAT5, SNN, SUMF1, B2M, DSTN, PRKCE, FMNL1, SRGAP2, ACSL3, MYO9B, RASGEF1B, MGP, FRMD4B, PPP1R10, SH3PXD2B, PBX4, DNM2, RPS15, TBL1XR1, ITSN2, RANBP2, GSTP1, RAB31, DUSP4, ATP6V0A1, ZBTB7A, HIP1, CPM, UGCG, HLA-DQA1, ANKS1A, EEPD1, SRGAP2B, GPBP1L1, KIF16B, RPS3A, ITPR2, RIN3, GOLGA4, DOCK5, ABL2, KMT2C, ATF6, YTHDF3, RGS5, RAB1A, PKN1, COL18A1, GPCPD1, RPL26, ACP5, MOB1B, CERS6, PSTPIP2, HLA-DMA, FNIP2, TMEM205, RILPL2, RPS5, MAT2A, CEMIP2, LIMD1, TUT7, SLC49A4, NFKBIZ, HDAC9, TAGLN, CDH23, ARL8B, NR4A1, LRCH1, CAPNS1, LRRC25, HMOX1, RASAL2, IQSEC1, SLC9A9, SAMSN1, MIS18BP1, ZEB2, MZT2A, SRGAP2C, RALGAPA1, CD96, ARHGAP18, CHSY1, STAT4, ZBTB46, PAPOLG, LCORL, AKAP13, SIK3, PRKN, PTP4A2, RAB11FIP1, GMFG, BIRC6, H4C3, CD63, SELPLG, PFKFB3, OLR1, ISG15, POU2F2, GLUL, PALD1, EEIG2, ITK, STAB1, S100A11, DIAPH2, TRPM2, LCK, HES4, ABR, RPL18A, LGALS3, UTRN, TMPO, ISG20, WSB1, ARHGEF3, LGALS1, RPL39, ESYT2, SLC25A25, DENND3, ETF1, MBNL1, FOXN3, SH3TC1, CAMK2D, C11orf96, BTAF1, RPS19, SPI1, IKZF3, FMN1, TOB1, CD68, MS4A6A, MS4A4E, JMJD1C, RERE, MTPN, IER3, RPS21, ELOB, IL2RG, IGFBP7, GNG7, HSPE1, SPN, FHIT, RAB20, RPL28, PECAM1, RIN2, G0S2, PAN3, SLCO3A1, GLS, RBM47, CEBPB, SIPA1L1, ELL2, RLF, SMAD3, PET100, RAPH1, TAMALIN, ZFAND3, MEF2A, ABHD3, RPS18, AHNAK, TNRC18, NLRP3, RABGAP1L, CHD2, INSR, MAP3K8, ALPK3, TCF7L2, GPX3, MCF2L2, RPS7, HIVEP2, HERC1, NRP1, PSAP, CD48, GPR157, GNA12, RPS24, FPR1, IFITM2, STAT6, TBC1D9, EIF2AK3, PARP8, LILRB2, PDE3B, MEF2C, INPP5D, B4GALT5, NDRG1, PYCARD, C1orf162, ARL4A, PDE4A, LILRA5, RUNX3, MAN2A1, ID3, CUX1, IFITM3, TMEM131L, MANBA, ARIH1, CLEC12A, GNB2, SIK2, RGCC, RPL37A, SMAP2, TBC1D5, B4GALT1, SKAP1, MXD1, FGL2, P2RX1, ATP6V1F, RPL34, CD9, TSC22D2, LAMTOR4, XYLT1, RHOQ, ZMIZ1, ZBTB16, HLA-DMB, SRGAP1, NAAA, JARID2, AP2A1, TUBA4A, GRB2, CTNNB1, ASAP1, SSH2, MGAT5, CRIP1, H3-3A, CCSER1, CYTIP, ANKRD11, HSBP1, LILRB3, DOCK8, IMMP2L, HSP90AA1, CCL3, ATP2B1, UBA52, RCOR1, SNX9, EEF1B2, BNC2, ICAM1, MBD2, PPARD, DOCK4, NHSL1, ARL15, SLC22A23, GPNMB, SPG11, IFNGR2, MRTFA, VAMP8, SDCCAG8, NOCT, LHFPL2, ITGB1, GFOD1, CCNH, TLR2, PAPSS2, CTSD, MYL9, TYROBP, CREB5, HIPK3, ELF1, SRPK2, CDC14A, THADA, HLA-DRA, PEAK1, CCM2, RBM6, CSGALNACT2, TMCC1, ATG7, RPL11, VAMP5, HCFC1R1, ARHGAP10, ATP2C1, NR4A3, P4HA1, UST, PDE4DIP, MAPKAPK3, PIK3R1, NFKB1, FRMD4A, RAD51B, C1orf54, C5AR1, CFP, FOXK2, HSPD1, F13A1, DUSP16, TACC1, CD83, LGMN, EPB41L3, BTG1, P2RY8, DAPK1, BMP2K, CHKA, APP, SLC45A4, CKLF, CCDC88A, FNBP1, OAS1, ITSN1, ERICH1, RPS15A, SERINC5, HLA-DPB1, DENND1A, DPYD, KLRB1, ACSL1, ZBTB20, RAPGEF1, LRRFIP1, PTPN6, SBF2, SLC25A37, JUN, AKR1B1, VMP1, KLHL6, VPS13B, RPS8, SESN1, MTSS1, TUBA1A, RRAS, TRAF3, NR4A2, SELENOW, RYBP, TBXAS1, DYRK1A, MX2, BRI3, USP9X, YME1L1, SH2D3C, PARVB, RHBDF2, USP53, VDR, GALNT2, PHACTR1, ATP13A3, SPTLC2, FXYD2, NT5C2, DAGLB, SAMD4A, HECTD1, FAM107B, PLXDC2, RPL36A, FBXO11, APAF1, IFITM1, LST1, HOOK2, SLC40A1, CYTH1, SLC7A7, GNAQ, ZDHHC20, TANK, ZSWIM6, CRADD, GZMH, RAB7A, PHACTR4, MT1E, RAC2, CSF2RA, SOAT1, SLC44A2, TIMP3, RIPOR2, NCF2, C19orf38, ATP1B3, CD81, SLC16A10, C1QB, RPS16, CAMK1D, RPL27A, MAP4K4, SPIDR, PIK3R5, CXCL2, SNX3, UBE2R2, LY86, MYADM, PTPRC, FMNL2, SERPINA1, SYNE2, KCNMA1, FAM110A, PLPP1, TIMP1, USP34, BIN2, PSME4, DIAPH1, NFKBID, RPS27, AGAP3, UNC119, ITGAX, RRP12, ARHGAP24, CSGALNACT1, GPAT3, NNMT, EPAS1, PLD3, RASA1, BCAT1, LGALS2, CMSS1, HIF1A, RNF149, RAB10, TBC1D8, IFRD1, BATF3, DOP1B, PTPRJ, PPP4R3A, LEPROTL1, SUSD6, COP1, NICOL1, COTL1, IQGAP2, PTEN, ADAM28, CCL5, VPS53, USP15, TANC2, HLA-DQB1, FGD3, NF1, ATP1A1, UVRAG, RPS9, MARCKSL1, ATXN1, GPBP1, LITAF, RNF144B, SOX4, GK, SH3BP2, BCL2, FGR, CNN2, CST7, KYNU, CELF2, PDE4B, STK10, MAN1A1, AUTS2, LDHA, CD55, ASXL1, CCDC88C, MKLN1, LPP, AXL, CD69, BCAS3, LIPA, NGLY1, WAS, DENND4C, TTYH3, RBPMS, SLC17A5, PHF20, PPP1R16B, CTSL, INTS6, SNX8, RIOK3, MACF1, NRP2, EVL, PTPRE, DENND4A, TCF4, RHOC, PACS1, CSK, CFD, MAP2K1, EXT1, CDKN1C, ZNF644, PTPRG, DUSP2, VSIR, ACER3, CARD11, CAPG, IL7R, METRNL, OSBPL8, HNRNPC, ITPR1, SH2B3, KLF7, MYO1F, SPOCK2, TNFRSF21, ADD3, UPP1, ITGAL, KIAA0513, DUSP5, DEDD2, MT-CO3, PIK3C2A, DNMBP, RASGRP2, RPS14, TRAK1, S100A6, MERTK, PAG1, RPL31, MT2A, PDK4, RUNX1, ST6GALNAC3, OGDH, RPSA, C5AR2, TET2, PADI2, ICAM3, RNF213, BAZ1A, RBPJ, TCF12, ZNF703, MT-ND2, ITGB2, SNX29, CARD16, LYZ, PILRA, TIPARP, NFIA, GNG2, GNLY, LDHB, EML4, GRN, PTPN22, MYCBP2, LCP2, TRPS1, TSPO, MAP4K3, RPL37, STXBP2, SH3BP5, FILIP1L, PSMB9, STARD13, CD3G, FAM13A, CYB5A, SLCO2B1, CLIP4, PABPC4, ZHX2, UBASH3B, DNAAF9, MAFB, ELMO1, SLC1A3, CHST15, KDM4B, RPL6, TEX14, PDZK1IP1, CD52, PRELID1, CYP2S1, JDP2, ERGIC1, CCL3L1, ARID1B, HSPH1, IRAK2, AP2A2, CAMK4, ITM2A, HSPA8, ARHGAP26, CORO1A, RAP1GAP2, HLA-DRB5, CBLB, LYN, TREM2, EPB41L2, LRMDA, LTB, CD2, SMCHD1, MSR1, NEDD9, PELI1, DMXL2, REL, NCOR2, ALCAM, RUBCNL, ADAM8, SPP1, RPL23A, FCGR2A, PTPN1, GZMK, SPIB, SLA, GZMA, OCIAD2, GSTA1, MITF, CLIC4, CPEB3, S100A8, WDFY4, CLEC10A, BTF3, RORA, VEGFA, C12orf57, TTC3, STAT3, EXOC4, ANXA4, MACROH2A1, PDLIM1, AFF3, SULF2, WDFY3, CD74, PDGFC, C1QC, SFMBT2, RNASE1, GTF2IRD1, CNIH4, TBC1D22A, PLEKHG2, CD151, FOXO3, DIP2B, GNAI2, TAGLN2, NFE2L2, SESTD1, SMARCA2, COL4A2, TREM1, CHD1, DENND5A, IL1R2, TPI1, PHLPP1, IRAK3, SELENOP, DRAP1
Column: jitc-13-1-s004.xlsx-Myeloid-symbol

Paper: PMC11748785 (part 4 of 6)
